Paper: PMC12307747
Source: Rummagene, which extracts columns of genes from supplementary tables. Genes are given as human symbols even where the study used another organism, and not in the table's order.

Column: 41598_2025_Article_11656.nxml-Table_1-Codes
Genes (5): FUT1, TEAD1, SLC7A4, LIPG, MLC1

Column: 41598_2025_Article_11656.nxml-Table_3-Representation; 41598_2025_Article_11656.nxml-Table_10-Criteria
Genes (8): C2, C3, C12orf57, C5, C4A, C7, C9, C6
